Paper: PMC6777998 (part 3 of 4)
Source: Rummagene, which extracts columns of genes from supplementary tables. Genes are given as human symbols even where the study used another organism, and not in the table's order.

Column: PCMR-32-792-s007.xlsx-HIF2a-Nearest_Ensembl
Caption: respectively (Figure 2a) and a complete list of binding sites is provided in Table **S3**  Click here for additional data file
Genes (2156): GET4 CROCC UBE4B TPT1 SLC16A4 CDK17 SLC3A2 HMOX2 ZNF697 SIRT1 NPL MTCH1 ST7L RIMOC1 PTGES3 LITAF ZNF398 FOXC1 ELAVL3 CD63 CHRD GDF9 U2SURP SGTB GALNS NDUFA7 KIF22 PRKAA1 HOOK2 ZBTB35 WASF2 ILK FAM168A DUSP4 ATXN1 ATG10 PLET1 PSMD14 DUT FAM76A ZNF48 LANCL2 TRNP1 CNOT8 CIPC PISD NRF1 PICK1 MAZ LRRC8D TPPP ZFP36L1 TTC4 ABHD17A PPP2R5A ZZEF1 TMEM45A FYN DTD1 SUCO CCNA1 NMNAT1 SSRP1 BRSK2 SCART1 RABGAP1L RAP1A C7orf25 MPZL1 PGAP2 TUBB2A FKBP9 RIPK1 FNDC3A PRKCB FAM78B OR4D9 ST6GALNAC2 CCM2 UBE2Q1 YPEL1 TRIM26 SLC25A29 ZKSCAN2 ZFAND5 NEIL2 CDC14A MFN1 CIMAP3 SRRT XXYLT1 CIAO3 PRR14 KIF1B IL27RA RB1 WASHC2C FNDC3B EZH1 PRMT2IP TTYH3 GPR88 PDCD6 MTF2 FASTKD5 CDC25B ILF3 DCAF17 SEC14L4 MAN1A1 CALML6 CHI3L2 TEAD1 CAMKK1 RUBCNL PNPLA2 CCDC71L ADSL FBXO9 SSH1 ARRDC2 CWH43 ATL2 NFS1 AK2 UBL3 RRBP1 DHX35 DGKG BAX MRPL55 EIF4A2 MIIP CFAP144 ALOX5AP BCAN CHSY1 MARCHF6 GPSM2 OSBPL9 CADM1 OSER1 GTF3C2 PHYKPL NUCB2 SPPL2A GRK3 ETFA PLS3 EPB41L5 LRIF1 PPP1R3E VPS26C PKMYT1 SRSF4 HDHD5 PRICKLE3 PICALM MARVELD1 RAP1GAP SRRM1 PLXDC1 SUB1 HNRNPL MID1IP1 NEK7 ARHGEF7 NMI COMT LRRC27 ZNF511 ESYT2 MFSD11 GUCY2D TBX15 NOL4L LSM10 DPF1 DMC1 BLTP2 SLAMF7 IDI1 PPFIA3 EFCAB6 NFIC MACO1 PROC HECTD1 IDH3B CCDC137 PANK1 PEX6 GCNT1 SFXN3 LRRC8C SSX2IP RAB7A HPS4 PINX1 KMT5B FBXL18 PHF13 FANCE DNAJB12 RNF220 FAM180B MRPL4 RABGEF1 BCL2L13 TMEM143 FOXJ3 TPI1 EHMT1 HSPG2 RAB11FIP3 MRPS17 SCAND3 SLC33A1 ORC4 PTTG1IP ATAD3A P2RY6 FGF12 ZNF500 ATRN SIDT2 SLC6A8 EML3 CDKN2C ADGRD1 PABIR1 DLG1 CDR2L ECE1 EZH2 LPCAT1 RNF19A ATP9B SMIM29 NME6 MFN2 XPO5 PGRMC2 MRGBP BSDC1 SLC25A40 ZIC3 UGT2B4 CHST15 PTBP2 GP9 CYP2R1 TENT5B FAM3C ZBTB37 SPEN NT5C2 NAT14 PDE8A TIMM44 DVL3 HPS3 SH3BP4 TF RC3H1 HGH1 CREB3 UNC45B TTLL12 EFR3A RAD9A TMEM131 IGF2BP3 RAB5B TRIM9 HEYL GBE1 P4HA1 ADARB1 UTRN PRKAB2 SEPTIN2 PCED1A NUP153 LRRC1 ERC1 PLCB4 KIAA0930 CPOX LRRC4B CELSR1 GNB1L RAVER1 R3HCC1 NIT1 TRIM49B PPL MAFF GGT5 TNK2 MAD2L2 FGD2 PLTP PDIA4 CAPZB TMEM186 NFATC4 IREB2 MNT ATXN2L SLC35B2 SULF2 INPP5B MYO9B DIPK1A ARHGEF18 INPP5A XPR1 PCOLCE2 PRSS16 RASAL3 DRC9 SACM1L CYGB RNF19B DBNDD2 BDH1 VAMP4 IMP3 ACTL6A CITED4 SPR ABCD3 WDFY1 GADD45GIP1 SLC27A1 GLUL OAZ1 PROM1 FZD5 OSBPL1A FNIP1 STXBP1 TNFRSF19 RBBP6 FRY PGLS NDE1 PMM1 TYSND1 CNOT11 PPP1R2B COL9A2 JADE2 PTPRA TAF5 SPINDOC DEPDC5 TLE3 ODF1 RWDD3 MGAT4A CABCOCO1 ADAMTS17 BCL10 DUS3L ZNF648 DYNLT2B BLOC1S6 SH3GLB1 NOC4L KCNG1 KAT8 PRR29 GLMN PAPPA2 NOTUM AFG3L2 RSBN1 GZF1 VPS51 RAB3A TLNRD1 MAN2C1 KDM8 DNAAF2 NR6A1 PPP1R11 EEPD1 DEPDC1 BNIP3L SMAD6 SNX14 TVP23A MTAP GPSM3 VPS8 PRKCZ ZFR ST3GAL3 TLCD3A ERN1 LPP WDTC1 CORO7 ZNF337 ZNF518B PDIK1L METTL26 OCEL1 LSM4 TMEM41A PITHD1 MAP4K3 ZNRF3 KDM3A ACADL CTBP2 ITCH GPR161 USP36 NSFL1C HELZ2 DSTYK SLCO4A1 SRSF10 GOLIM4 GPR137B SPNS1 BHLHE40 ZNF292 BNC2 UBAP2 FEM1C AFF4 ITPRIPL2 NAA40 DDX41 LRP6 NHSL3 LMBR1 METTL9 PPP1R2 CERK LDB1 WDR77 MRPL38 WBP4 SRPK1 BCL9 PDE3B POLD2 FGGY INPP5F TCF25 AMZ2 SORT1 USP1 PIKFYVE USP37 GNPNAT1 SCAPER TMEM44 PHACTR4 E4F1 ME1 CEP76 ID3 EGLN1 ASH1L ANK3 SPRY3 CAMTA1 WDR45B ZNF497 GRIN2C NT5C CHKA NR4A3 TOP1 TTLL1 ALDH18A1 PDE3A A4GALT CTNNB1 SERPINE2 CEP19 SEC23IP KCNA3 UBALD1 DHRS12 DHX40 SHKBP1 SCOC CORO1C LMNB1 NARF ZFAND2A NKAIN1 IFT88 NXF1 AGGF1 TEX26 MB21D2 SF3B2 BCL11B ZNF837 KCNIP3 ZNF33B LIPT1 ATR HSPB1 FGD4 MAB21L4 XRN2 REEP5 PAIP2B DPP8 GNG12 SPRY1 MTG2 TMEM250 ADPRS ZC3H7A THOC7 ATG4C IGSF21 KIFC1 USP31 SCARB1 NEURL2 HAGH ANKRD36 PRELID2 SCMH1 CYC1 OR4C46 FNBP1L ARHGAP22 TEX30 GGA1 OSBPL8 PHF1 RORA LRRC30 CDK13 ACSM6 PCIF1 P3H4 NUP62 SAFB2 AMIGO1 GNG8 CLUH ATPAF1 CCDC47 OSCP1 CALM2 CHURC1-FNTB AK7 RCBTB1 SPOPL MBLAC2 RAB28 SHLD2 SLC1A4 CHCHD10 FAM162A SMYD2 NPTN MED26 ZNF692 TMEM248 IL40 ELOA H1-4 F7 BORCS6 SOAT1 SIAH1 RAB1A INSIG2 TRPC4AP PAM16 HMOX1 MRPS24 TNS3 SELENON SLC2A7 CGGBP1 SNN STRIP1 GDE1 EMB ASXL2 IRS4 GCFC2 STX4 CASC3 SEMA4B PUS7 COPG1 LYRM1 TARS3 SLC6A15 NCOA5 TBC1D10A HYCC1 ITM2B DHCR24 ZDHHC11 VGLL4 TRAPPC14 EVI5 ERRFI1 MYO10 SRL ESCO1 CDC7 FOCAD ZNF184 CLPSL1 WTAP STK38 TSPO PPCDC UBN1 RPS21 UAP1 HERC1 TMEM178B NPAS2 POU3F1 DENND3 OCA2 SEMA4A PACSIN2 ATP6V0A1 TAF12 CDC27 NPPB SNX3 ALDOA SMAP2 NADK2 DGCR8 ITGAM SERPINB9 HOXB9 LSM7 OMA1 TMC7 DBNL NLGN1 PPM1G QTMAN HERPUD2 JARID2 PHTF1 CUL9 BHLHE41 PPP1CB WDSUB1 MOB4 TUBB4A LMF1 HFM1 DENND4B DPY19L4 KCTD11 MRPL14 ADIPOQ UBE2L3 NAP1L1 TMEM170B CIAPIN1 EPS15L1 WDR74 RGS20 TNXB EFHC1 ZNF391 GNA12 ALDOC PPAN-P2RY11 CLPTM1L ODR4 RAD1 HNRNPUL2 ZFP64 ALG3 IFT25 MYO1B NAMPT FGFBP3 PRXL2A AAGAB NUP160 ANKRD30BL SPSB1 SEPTIN10 DDX54 TSC22D2 SLC30A5 SNX4 MS4A15 HPS6 CTPS1 CCDC102A MECOM GPBP1 TUBGCP6 ZZZ3 CYP2D6 PTP4A1 P2RY1 KDM4B PID1 ABHD12 SCD MALT1 PKN2 JAK3 EIF2B4 EOLA1 MMP8 XPNPEP1 PHGDH UBC SRXN1 C8orf58 ZNF425 SYCP1 G6PC3 TXLNA SFPQ SLC71A1 EYA1 ATP6V1H LEPROTL1 TMED5 EPS15 TMEM204 SLC15A4 FADS2 METTL23 MTURN SPHK2 MGAT5B PSMD9 SERGEF FAM229A ACOT6 ZNF395 SPRED2 IRX3 TOB1 B4GAT1 KAT5 LIF DAZAP1 IRF2BP2 SSU72 KPNA3 ACBD3 AUNIP SLC1A6 LOC124900467 PDLIM5 TRIB2 VPS37C RAB5IF DNAJC16 MAPKAPK5 RPL3 GPR39 RMP64 PRKACA TMEM147 MDGA2 DENND4A GADD45A PARVB GSE1 RERE LYPD3 CAMSAP2 FOXK1 TNRC6C TOMM34 NOL3 UBE2Z ISCA1 MTMR2 CDH4 SYNGR1 LAMC1 PPP1CC APOLD1 TBC1D13 TSGA10 LYZL1 CYTH2 CHMP6 XYLB MAPK9 LRRC63 BIRC6 TEAD4 MSL2 OPA1 LRRC58 CEP250 RNASEH2B ZNF254 EPS8L2 PLEKHF2 PLEKHA8 KDF1 KMT2A TRIM72 UACA PPM1H ZNF362 CACHD1 SEPTIN9 NDUFAB1 PFKL BCAP29 LTAP1 MCF2L2 NIPA2 NUDT15 LIPT2 ELFN1 PDE4C UBE2U WEE1 RPS8 CDC20 ZNHIT6 HMG20B SKIC2 ZKSCAN8 ALKBH5 SF1 CYTH4 CIMIP6 COPRS PLXNC1 DEFB115 KPNA2 NFIX SF3A1 TNIP1 CDKN2D CYP20A1 TMPRSS6 DRC4 PDE4DIP CCND3 RAB38 ZNF787 CEP104 AHSG SFI1 RBPJ SLC7A5 TMEM37 MAPK1 GDF15 MOV10 TPD52 MEF2D BZW1 PFKFB4 TXNL4A CLN6 EGR2 NCK1 SOCS2 LATS2 TMEM177 DDX50 JMJD6 TRDMT1 HAAO CAP2 YY1AP1 NIPBL UNC80 STK35 C4orf46 KLHL24 POLR3D TBL1XR1 SLC22A16 ABRACL PDK3 LIG1 RUFY2 LRCH3 ZFP69B TMEM263 PHC3 RTN4 ADRA1D PES1 PHKG2 KTI12 TUT4 GIGYF2 LRRC47 RNF216 SYDE2 C1orf21 NAA80 DNAJB2 MAP1LC3A ZC3H4 NBPF1 MRM2 CCDC86 RNASEH2C SLC35A3 DST ARHGAP28 CCDC126 RPS27L FN3KRP FAM53B SPTBN1 VPS26A GTF2H3 EIF4A3 DDX5 SLC39A13 MRPS26 REEP3 POLR2H KXD1 BCAR1 MYO7A PCMTD2 NUDT19 CC2D1A JUND FAF1 SAP30BP NRP2 TIMP3 PTPN11 QPCTL MERTK BTAF1 HIRA MTX1 ZNF213 ENTPD6 INTS6 GYG1 YBX1 CCDC6 SHMT2 SCGB1D2 STAG1 C3orf80 RNF38 NCBP2 RNF114 CDC73 HAO2 SYPL2 MUC20 FANK1 XYLT1 THOC6 TFAP4 SH2D4A PRRT1 CYB561D1 AP2S1 PLAAT1 INHA PNPLA8 CNBP TMEM39A GCAT IFI30 TMEM222 LRRC7 ZNF706 MAPK1IP1L RBP7 NRROS SLC44A3 NOS1 SPECC1L C7orf33 CNN3 CCSAP HIPK3 ANO1 PARK7 RPL22 COLGALT1 DPYSL4 ZBTB24 SSR3 RAVER2 TXNDC5 IL17REL OLFM3 TMPRSS5 HDAC3 ZC3H12C YTHDF1 PPP3R1 KIF19 PRAME NOTCH2 RHBDD3 MCCC1 C2CD4D ZFP91 YRDC KLHL12 PSMF1 TGFBR3 GTF2B AZIN2 LRRC37A3 TMEM150A CELF1 CCDC50 VAPB MBD6 AGL RUNX3 KLF5 AHRR NAGLU DUSP1 APC2 C19orf73 PDXK CLPP KBTBD2 AVL9 SOS1 NAT10 PMF1-BGLAP ZNF623 APRT OSGIN2 TM9SF1 GOLPH3 HP1BP3 USP48 TSPAN14 SPPL3 IMMP2L MRM3 HBQ1 CABIN1 EXOC2 NDC1 TOM1 PGM1 TMEM50A TRPT1 TSN RPL10A SNX29 SLC25A32 MMP9 RAD23A MTR TNFAIP1 SEC14L2 DOCK7 ACP5 RNPEP NAALADL2 DUSP23 FAM234B FCHSD2 MAK16 PARN BMS1 SNAPC3 LAPTM5 MTCH2 MKLN1 PSMG4 DMRTA2 HS2ST1 ANKRD23 CAPZA1 SNAI1 WDFY2 KLHL6 RANBP9 SLC25A18 ALG6 WDR47 RNF2 GRB7 SNX16 SRF TPM1 OLFML3 MED13L ST6GAL1 SYT2 ZNHIT1 ANKK1 CPLANE1 VAMP3 NOP53 POM121L12 ZNF644 VKORC1 MLEC ACBD5 LARGE1 TLE6 MC1R USP53 PNRC1 ARFRP1 KAT14 ERCC1 NT5C3A RNH1 DIPK1C SKA3 PKHD1 NXNL1 PHF3 RSRP1 GEMIN8 GRM4 CACYBP GALK1 NCOA2 SMO ZNF584 LARP1B KANSL3 ZHX3 CRTC1 IGHMBP2 FSCN1 ZNF263 PITPNC1 REV1 MTFP1 ICAM1 PYGO2 SKIL SLC35E4 RTCA SLC44A1 PRKRA NUP42 MAGEF1 TIPARP TFAP2A ATP4A RLF VDAC1 ZNF32 TOMM20 TXNDC11 PRDX6 ELL ALOX5 VSTM2L ZP3 SMIM45 TADA1 UGDH TEX44 NAA20 NAPA DRAM2 N4BP1 PDZRN3 BIRC7 SOX12 SPTBN2 RHOB BRD2 SLC25A24 DAG1 MTG1 SETBP1 AZIN1 UPP1 GAMT TAB1 GPR146 CCNL2 SKIDA1 PRNP CD58 STARD13 USP29 PEPD SLC7A1 PCYOX1 ARHGEF16 PRKAG2 TARS1 CGNL1 PC AIMP2 DDX59 VOPP1 SLC2A5 NHEJ1 SCARB2 ADRA2A SLC28A3 PARS2 SLC66A2 AP1M1 IL1RAP RNASET2 DYRK1A P4HB RCBTB2 C12orf57 PLS1 MUC2 NR1D1 GSTM5 DLL3 WT1 GPN3 NIPAL3 SIRAL2 PEBP1 RGS5 KCTD5 PRR5 RFK BCAR3 TBX3 MPI MCHR1 DDX17 TM2D1 HGFAC TTC34 PLEKHG3 BTBD9 EHMT2 BAG6 CLTCL1 EGFLAM PSMG1 MAPK11 AHR STX6 ACOX1 TRIM31 RPL36 A1BG GK5 HMCES WDR82 TYW5 CCDC40 IRX1 ACSS1 SEMA7A DLEC1 PTGES2 SOCS1 NFE2L1 PEX11A STRN RASAL2 SLC45A2 NFKB2 ULK3 ESRP2 DUSP3 BRWD1 MCFD2 LRRC28 GCLC CLK3 SAMHD1 EIF2AK1 ZMYM5 ACTG1 METRNL ICE1 ZBTB2 ARIH1 TRPM1 ARHGAP17 PHF20 ARF4 RASSF3 PRPSAP2 YEATS2 THUMPD1 BTF3L4 CARM1 ERLIN2 MAMDC2 LINGO1 SLC29A1 DNAH5 SYT6 FBXL14 EIF2AK3 ZNF473 EYA3 ZNF653 PLOD1 CDK11A LEMD2 TTC23L MIMS1 GPT2 SLC2A1 GARS1 KIF23 MAP1LC3B VANGL1 PPP1R8 ERMAP SP4 YDJC RUSF1 ZFP36L2 RGS10 KLF10 NRXN2 HMGCL PPP2R3A FAM220A TLCD4 ELOVL5 RSL1D1 ANAPC11 CANX ZNF717 PIGU STEAP3 USE1 IL17RA CAPG ITGB5 ZNF768 ROBO1 IER5 DESI1 PHPT1 PAIP1 PRPSAP1 ANO8 ZEB2 UROC1 DENR L3HYPDH P3H2 NUP58 B3GALNT1 ACAP2 TP53RK ERP29 PCSK9 GNG5 ATOX1 SLC8A2 QTGAL CEP83 LRRC20 SYNCRIP TRAP1 TBC1D22A COL23A1 TTC31 WDR90 CFAP276 SLC2A3 ZNF76 HERC4 KAT6A TEKTL1 RNF168 EIF3D TTC38 GMEB2 SIAH2 KIF2C RALA PYURF FIGNL1 ARMC8 KDM1A NRN1 MYLIP SPRED1 PGAM1 PDCD7 SERP1 SMYD3 PRKD3 ANO5 ID2 AKAP8 RAD51B LCMT1 DHRS13 PSMA5 RBMXL1 MRPS5 CARD14 HES1 HK1 HMGCS1 ETNK1 RBBP4 SDF2L1 USP42 BCKDK TRMU TRIM33 HDGF SQLE SLC16A1 BFAR LZTS2 LETM1 GOLGA1 ITFG2 PTGER3 PDE4B C2orf42 MET ENO1 ZC3H6 FOXP4 VARS1 PTPN13 ATF3 COL15A1 STXBP3 COL11A2 ABCB6 TOE1 MACROD2 WDR53 CISD1 SECISBP2L ANKDD1A ZBTB40 ODF2L KCNK5 DNAJC21 LHFPL6 FBXO7 SMDT1 PFKFB3 LUC7L3 MYT1L RBM39 UBL4B DLGAP3 TENT5C ZNF574 BORCS5 ADISSP MOB3A CAPN1 CNNM2 TMEM14B MXD1 TRIP13 CTNNBIP1 SNX32 UNK PLOD2 ADGRG1 SMCO1 GHR COX20 CARMIL3 ADD3 AAAS BMI1 DDX55 SMG1 SCYL1 DUSP22 JOSD1 ADGRL2 KANK1 ZNF280D MRNIP WASHC4 EFNA3 ZNF84 ABCC5 RALGAPA2 COL11A1 PHC2 RTN3 SELENOV BEST4 P3H1 ZNF672 INCENP BMP6 NAA60 COPB2 NDRG1 MCUR1 ANKS1B IRF4 TOB2 HEY1 DVL2 ITGAV GLRX2 SENP5 ETV3 RCOR3 RMDN2 LIFR ANKRD10 ADRA2C EFNA1 SNX7 NR4A1 PRKCI FOXRED2 STK17B MFSD12 SPATA2 TRIO SPIN4 RAB10 EEF1A1 CPT2 PYGL IMMT C10orf95 MITF ANKRD37 CALM1 HCN3 PRPF38B APIP CFAP126 CTH MAF POLR3E BCL2L10 HIBADH OR11H12 STK25 RAB6B ZFP62 KAT6B DDIT4 MMD CC2D1B FGFRL1 ASPSCR1 SOX4 MLX PLCG1 MTUS1 HDAC1 MYO1D DDX20 TMEM39B SLC25A4 GPAM CUL5 CCT8L2 CSRP2 NEURL3 USP28 BSG ASB4 TENT4A NDUFB5 SPOP MGAT3 PALB2 NF2 TM4SF19 PNPLA3 STAT3 SHC4 FCRL6 IPMK SMIM13 C5orf24 NGF FADS1 LONP1 MAP3K12 SLC30A7 CEP295NL FOSB TM2D3 LRPPRC SNU13 SERHL2 BPHL EIF3A SLC25A36 EIF4G2 CRKL ODAD1 AKIRIN1 FOXN2 PATJ POMP GNMT HSP90AB1 ASCC3 VDAC2 EBLN2 CYREN ZNF785 TOMM22 MTMR12 ECI1 TMEM35B TBCD SPAG4 ALDH9A1 GTF2H1 PPDPF SEMA5A ADAP1 VCL FAAP20 NIFK SERTAD2 AGO4 DNMT1 EI24 MPHOSPH9 TMEM87B CIAO2B SASS6 KBTBD13 PTK7 HNRNPU SLC35G1 ZBTB17 AKAP10 CPEB2 HNRNPF PDXDC1 DGCR6 MTMR11 HK2 CDK4 VASP SPATA6 PHRF1 SH2D6 IGFBP3 FLOT2 SERINC2 CDIP1 BOLA3 NMD3 RNF24 SNX27 BASP1 KCNN3 RALB C22orf39 SRD5A1 ATAD3B CAMK2B DENND6A BIRC5 PIGV AHCYL1 GBP5 USP15 AK4 MSI2 MBP CAP1 MSL1 PURB B4GALNT4 TAPBP ZNF470 IER3 LPIN1 RRAGD HIPK1 KDM2B RGS14 ZCCHC2 RIN2 TMSB10 SAYSD1 ENOSF1 COMTD1 CDCA7L OLFML2B CDH8 SORBS1 CDK5RAP1 PLD6 MRTO4 GORASP2 PXT1 SEPTIN3 EGR1 ARHGAP21 AMACR FGFR1 SGMS1 NBAS ASF1B TENT5A RUFY3 SLC25A11 MSH6 HCN2 RPL5 SETD1A AIRIM FBXL17 BAIAP3 EED SEC14L1 GSTZ1 PRMT6 FAM13B RGS2 FBXW9 PGD VLDLR FRG1 CCDC88A ETV2 WASL GIPC1 KDM6B FLNB ARFGAP3 AHCYL2 TLR9 CELSR3 SSR1 VWA8 SLC50A1 MPC1 KANSL1 SAP30 OXSM HNRNPR DHDDS CARHSP1 SNX5 SNX13 GNB1 KHDRBS1 PRMT3 ZBED4 TNN TCFL5 ANAPC2 CREB1 TNFSF9 SSBP3 MMS19 FBXO15 RICTOR KANSL1L RCOR1 LDHA ZNRF2 DUSP12 MISO1 ESF1 KCNAB2 MCOLN3 MTHFR SRSF7 CTNNBL1 ATIC DEDD PANX1 FOXD1 TMEM132D TRIM62 KLHL31 MCOLN2 USP9X BRPF1 OTX1 SLC9A1 TBC1D12 NAB2 PPIL2 AHCY SLC17A7 ATP6AP1 KAZN ZNF326 ADAM17 CLIC4 DGCR6L GPI DSTN S100A13 OTULIN OGDH MAGI3 CHD6 HPDL RO60 TNFRSF14 ADTRP CZIB NFIA GPR143 AVPI1 MAPK8IP3 PXYLP1 CNOT7 PPP6R1 CARTPT PSAP ACSF3 ANKRD46 NFYC KDM4C SRSF6 E2F2 PNPLA6 LTO1 ZNF92 PRDM2 AKAP13 CEP350 GLYR1 DGKH USP34 AKT2 XBP1 TSKU NAT16 ZMPSTE24 CRB2 HS3ST2 LMNA PTGFRN PLA2G6 CHD9 AURKAIP1 NRSN2 ARL4A ARPC5 BRPF3 IVNS1ABP IGSF6 PLEKHA2 DIPK2A UNC13A UBA5 GNS ABCA1 PPIH POU2AF3 GADD45B PTBP3 VAPA MTRR U2AF1 DPH1 C16orf96 C1orf216 IL20RB BRMS1L MGRN1 SNAP29 CCDC57 ZBTB7B SARM1 OR1I1 TOP3B EFTUD2 GSTM4 IRS2 LEPR GMPR CTSB MXI1 D2HGDH UPB1 ZYG11B AKTIP HUS1 GEMIN7 ZNF250 ADGRA1 OTUD3 DDAH1 MRPL39 FAHD1 ADPGK PPIA PPP4R2 NID1 IL6R ACHE MTIF3 SURF6 MOGAT1 CCNP CUBN VAT1 PARP9 ASL H2AZ2 HELZ TK2 CASP9 E2F3 WDR18 QPCT PRKAR1B REX1BD PGK1 GDAP2 PRKACB TANC1 RPN1 NCOA3 PPP3CC MRTFA TRIB3 SCNN1D ADCY2 ABCA5 ZSWIM5 MCOLN1 CD320 POFUT4 GATAD2B CD7 NCKIPSD PREX1 WARS2 BTRC CHD1L SUPT20H PRKAR1A PAK2 PTPRU AKAP11 DRC8 FOXO3 SLC35E1 C6orf136 FOXD2 C2orf69 METTL13 CRACDL MYO9A FLRT1 DRICH1 RNF11 WSB1 SMAP1 CLK2 TFR2 PTPRD DUS4L MUC5B CBX4 ZNF517 ARHGEF17 SNX6 SLC19A2 NTNG1 EPB41 PDE4D RIPK4 CTTNBP2NL RANBP2 WRNIP1 PRDX1 ACLY PPP4R3A DDB1 DCLRE1B NKX2-2 ANKRD13D LYRM9 GLIS2 VILL PSRC1 SLC5A9 MLST8 SGSM1 UBR4 SLC1A1 PIK3R3 IPO13 USF2 HMGXB4 STAMBPL1 SNX11 CTNND2 PM20D2 RETREG1 MOAP1 RRAGC MRPL37 EHD2 HILPDA EFEMP2 PERM1 ACOT7 C1orf53 RAI14 KIAA1671 PLD1 EEF2KMT C1GALT1 SPSB4 HLCS EOGT ANKRD16 GAPDH PHLPP1 SEZ6L JUNB USPL1 POLDIP2 TTC16 MAB21L3 PRR23A MPC2 EIF3K SARAF ARL6IP4 KLHL27 FASTKD4 FAHD2A ARL6IP1 DNPH1 MIEF1 ROR1 GBA1 CYB561 PROCA1 DEXI LBR ENO2 RAB43 TBC1D16 MINDY2 FGR NECAP2 FBL UNC50 DMXL2 NUP50 SCNN1G YIF1B CCDC124 CTDP1 PSMD2 LRRN4 SPAG17 YWHAH LRRC41 EEFSEC PKM ABAT SNX8 ABCF1 GMPS ACADM DPP9 MMEL1 EXTL1 ARFGEF2 DCAF11 CLCC1 SLC35D1 CHRNB2 TFRC SPRYD7 PUM1 CDK2AP2 AGPAT1 H3C4 TMEM134 MEN1 NRDC CD40 NANP ZDHHC4 EIF4ENIF1 S100PBP TRPC1 PLEKHA1 SUN1 CSF3R SERPINI1 FCRLB FBXO10 YTHDF2 VTCN1 ETV5 CEP72 FLOT1 METTL25B TMEM175 SLC8A3 FAM184A SREBF2 SECISBP2 ANKRD54 LRCH4 MASP2 CDR2 CCT5 UIMC1 MOGS PLXNA1 KRABD3 B9D1 ADAR FBXO42 DLG2 SRCAP HADHB MMP7 ATG16L2 CHID1

Column: PCMR-32-792-s007.xlsx-HIF2a-Gene_Name
Caption: respectively (Figure 2a) and a complete list of binding sites is provided in Table **S3**  Click here for additional data file
Genes (2353): FAM76A WASF2 MAMDC2 NAT14 LMF1 MUC20 CCNL1 EEF2KMT MASP2 TRMU UBE4B ACBD5 PAK2 ZC3H6 ISG20 SNAI1 PANK1 PHRF1 DBNL G6PC3 FN3KRP CYTH4 USE1 PDIK1L IVNS1ABP SNAPC3 PEX11A CDR2 BCL2L13 PTPRU LAGE3 BIRC5 ZNF337 RAB7A SERPINE2 PHC2 MNT B4GALNT4 PEX6 PIGV LRRC28 SPSB4 DIPK2A FBXL17 MB21D2 GCLC MYO1D CD58 SNX7 DRC8 AK2 GPN2 CELF1 ST6GALNAC2 IFI30 ADISSP LONP1 NRN1 C1orf52 PPP1R2B SRSF4 SMIM13 CDIP1 MRPL37 HIRA CEBPD RPL5 DBNDD2 ATXN2L ARFRP1 FGD2 SLC3A2 RIPK4 FAM168A ERMAP MPC1 COLGALT1 RCOR1 DGCR8 BAGE NGF FOXO3 TFRC DMRTA2 NBAS AK4 GNPNAT1 SRL APIP PEBP1 JARID2 TMEM143 AATF SNX13 MAB21L4 CDPF1 FAM3C DTD1 MAPK1IP1L CIMIP6 DDB1 ARHGAP28 ZNF32 CANX DRC9 SMIM45 CTNNBL1 PARP9 MOGS C2CD4D PTK7 FBXO10 PLD6 VDAC2 CDKN2C TTC34 NECAP2 MGAT3 CCNL2 AMZ2 MBOAT1 ZDHHC11 CCT5 FOXK1 NDE1 CEP83 IGHMBP2 EI24 ZNF703 CLK2 PLS3 ESRP2 MMD ID4 DDX20 PTGER3 TMEM147 KSR1 MRPL55 RPAP2 SFXN3 RAP1GAP BDH1 KAZN SP4 N4BP1 HK2 COL9A2 PHTF1 PXYLP1 RAP1A YDJC ENTPD6 ATP6V1H SCNN1G INTS6 ACSF3 RNH1 ZNF787 PDE4C NKD1 LRP6 PSMD2 NUP42 DEPDC5 PRR23A GMEB2 E4F1 NHSL3 DDX50 ANTXRL SNX8 OSCP1 DOCK7 HELZ2 ALKBH5 UBL3 SULF2 NKX2-2 COX20 MARVELD1 GPI ECI1 ITGB5 WDR74 DHRS12 PLCB4 PURB FAM234B IL6R ASCC3 JUNB RAB43 GPR137B PLD1 SAP30BP DDX59 MRPL40 MRPS26 MRPS17 ZBED4 LAPTM5 MSL2 COPG1 KCNN1 IGSF6 PRDM2 EIF4A3 RAD51B EIF4G2 VPS26A CHRNB2 HINFP MOB3A FOXN2 ABAT RBM39 CD7 MYO9A ZNF672 RAB10 ATL2 BCAN PPIA ILF3 PDE4D SIRT1 SUB1 ACHE ATIC SNN EIF4A2 SMAD6 MLEC LRRC20 ARSG HMOX2 POLDIP2 ZNF768 INHA PLEKHA2 SPTBN2 DCC TMEM177 USP1 ASXL2 POU2AF3 NFIC SNU13 ARL4A GET4 PNPLA8 RCBTB1 AIMP2 DPP8 SPOP RCOR3 RAB3A TLCD4 RB1 PKN2 TENT5C SLC7A1 UPP1 CC2D1A OR1I1 GMPS PPP2R3A DNAJB12 CAP2 CREB3 ZFP64 SKA3 ARFGEF2 XPR1 DDIT4 MAK16 DESI1 HERPUD2 ADSL ATP6AP1 PRPSAP2 DHX40 ODF1 TUG1 COPB2 SLC35B2 C7orf25 KANK1 IL20RB MAN1A1 RTN3 HMGN4 NDRG1 AFG3L2 REEP3 MAPK8IP3 IRS4 NT5C2 TXLNA CTPS1 MAP4K3 ZNF500 ADPGK HCN2 ANAPC11 NCBP2 SLC35E4 SFI1 SNX4 SEMA4F IPMK H2AZ2 PTP4A1 EFHC1 ALOX5 FBXO7 KLHL12 HIPK3 PLXNC1 PNPLA6 NFIX ACTG1 THOC7 MLLT11 CHD9 WDR18 SKIDA1 CDK2AP2 MMP8 PARK7 TLR9 SNX16 ASB4 RAB38 ZNF706 PRMT6 NSFL1C CSRP2 FAM78B HAGH ADRA2C SMG1 USF2 TMEM167B RAB21 ANK3 PTBP2 RUNX3 PDE4DIP WDFY2 FCHSD2 TNFAIP1 MEN1 MYO1B LCN10 PIGU XYLB DDX55 AVPI1 CNOT11 BTBD9 ANAPC2 GBP5 WDR77 PGBDF LRRN4 TOMM34 PRKAR1B UBE2L3 CNBP ENO1 GSTM4 SCD FCRL6 SKIC2 PSAP MTCH2 PABIR1 CTSB PLOD1 R3HCC1 SENP5 ZNF326 FIGNL1 PLEKHA8 ACOT6 NTNG1 GNB4 NFYC SLC44A3 NLGN1 TBC1D22A CPEB2 NRXN2 UBE2Z MGRN1 WDR90 MTHFD2 NUDT3 PDZRN3 TMEM132D OLFML3 DIPK1C NUDCD3 ZNF517 MTHFR KNOP1 ZNF254 WT1 ZFP91 RASAL2 RNF2 PIK3CA AAGAB LMNB1 FAM180B NEMP2 COL11A2 SURF6 NR4A3 FAM162A GPR161 BRSK2 PDE8A BORCS6 DUS3L NRROS FGF12 POLR2H BMI1 PDLIM5 SRXN1 H3C4 STAT3 NKAIN1 RAVER1 MYO9B MERTK RBMXL1 IGF2BP3 ZSWIM5 ZMYM5 PHC3 IRX3 STRN TRA2B ARFGAP3 MAPK1 CEP72 CEP104 MAPK9 ADAM17 GYG1 CDC27 GDF15 RANBP9 CARTPT ABCC5 NOP53 S100A13 NUDT19 EGR2 CIAO2B H1-4 SECISBP2 STK17B METTL9 EPOP AKAP10 GDAP2 CERK SHC4 KPNB1 CGGBP1 MEA1 SLC45A2 KANSL1 EHD2 CWH43 CHI3L2 COMT FZR1 UNK TMEM150A CABIN1 P2RY6 PARS2 SIRAL2 UTRN ALG9 RBPJ SMCO1 FBL KIF1B ZNF391 TXNL4A LEPROTL1 ANKRD30BL MED26 METRNL EFNA3 LSM7 GTF2H3 SLC25A29 USP36 ACSS1 METTL25B PET117 UMPS TRIM49B USP29 PTTG1IP NUCLEOLIN DNAAF2 ZNF425 AEBP2 SLC22A16 EFNA1 DDAH1 PCED1A HNRNPU PDCD6 USP15 BLOC1S6 IL17REL KXD1 POU3F1 SLC39A13 RALA UBE2N TMED5 ALDH9A1 NAPA GCA NRSN2 C5orf24 MOB4 SERP1 RETREG1 SLC25A18 PPM1L KMT5B AHCY WDR82 CDH8 SELENOV CPOX H2AC12 ENO2 NAMPT DDX41 PRKAR1A TARDBP CAPZA1 C1orf21 CHD6 GZF1 DENND2C RASSF3 XXYLT1 TBX15 HBQ1 FGR TMPRSS6 SCOC SKIL WASHC4 SYPL2 DENND4A TUBGCP6 SF3B2 ADARB1 NPL GPSM2 MECOM VGLL4 EPS8L2 RBBP4 ZNF511 ERLIN1 USP53 C17orf75 PSMA5 PKHD1 MMEL1 YTHDF1 RPS21 AVL9 DUT BOLA3 VOPP1 RBX1 SARAF ZYG11B WEE1 LDHA HPDL DNAJB2 LATS2 CD40 SPHK2 TNK2 P4HB TOB2 ZNF717 MACO1 LYZL1 SEC23IP PDE3B SPEN HEY1 PPFIA3 ZBTB25 SPRY3 TTC4 CHST15 HSPG2 SNX32 CDKN2D HSPB1 PTPN13 CTNND2 EIF3A USP3 CEP76 MRPL38 MCUR1 POMP GGT5 IRS2 MTG2 SYDE2 RHBDD3 UBALD1 INPP5A RAD1 CSF3R TLNRD1 GNS BORCS5 TMEM39A PTPN11 PATJ GRIN2C ANKRD16 CPPED1 PRKCZ ZNF697 PIK3R3 NFKB2 SCAND3 EHMT1 ZNF837 MET SIDT2 NARF SRCIN1 LPP RIN2 RAB6B MRGBP EXOC2 FANCE DENR SLC10A1 GNMT SLC1A6 EIF3K ALG10 KDM8 HUS1 WARS2 GOLGA1 ESF1 GEMIN7 RNF19B GADD45B ZBTB2 P4HA1 USP9X ATXN1 BRMS1L ZFP36L1 SUCO MTMR11 C22orf39 PDK3 CIAPIN1 MXI1 WSB1 TNIP1 TOMM22 KIAA1614 ACBD6 ERO1A ZFR CELSR1 PDXK SEC14L1 SEMA4B ZBTB7B ROBO1 UQCC5 NADK2 ITGAV TMEM45A AP3S1 WASHC2C STARD13 CREB1 PLCG1 RNF114 METTL23 NDUFB5 TSGA10 PLEKHF2 IMP3 MMP9 ANKRD37 ACBD3 MTF2 TOP1 MAP1LC3A PTBP3 SLC25A40 MBD6 ZNF33B MTIF3 WDR89 TPTE SIAH2 PDXDC1 MRM3 FAF1 ZKSCAN8 WDSUB1 HOXB9 OSBPL9 AUNIP SPAG4 SDF2L1 LTAP1 ZNF213 UNC13A HIPK1 SFPQ NUCB2 RNF11 LIFR HMGXB4 CHKA B3GALNT1 ANKRD13D USP28 VASP KBTBD2 ATG10 PGLS LDB1 CDK17 MRPL4 NUP50 SARM1 FNBP1L MPZL1 ZNF84 CCDC86 SLC29A1 SNAP29 ODR4 ATG4C CHN2 VPS37C CLK3 LSM4 TBX3 SLC25A36 PTGES2 GLMN SCARB1 TIMP3 ZKSCAN2 DLG1 CYP20A1 DMC1 ACLY WBP4 ICAM1 CTBP2 PPAN-P2RY11 CHID1 ERCC1 PAIP1 AKAP8 FAM220A ACOX1 TADA1 MAP3K12 BAX PDIA4 PCYOX1 SSBP3 EHMT2 BRD2 CCDC102A TAF5 CDH4 TRIO MSI2 C8orf58 TRIM72 SLC2A7 ACP5 GLYR1 CPT2 CCDC71L TSC22D2 FAM174C KBTBD13 FANK1 RNASET2 CLPX EOGT COPRS DUSP4 BRWD1 YTHDF2 SAP30 MC1R TEX30 TGFBR3 BMP8A DYRK1A DEPDC1 KLHL6 CSTB AIRIM LRIF1 TMEM127 ZNF487 OR11H12 GHR SNX33 CUBN ADAMTS17 ARHGEF17 TMC7 RGS5 DPH1 UBE2Q1 CISD1 CAPZB DRAM2 LAMC1 TMEM263 NAT10 SF1 FASTKD4 FRG1 PPP4R2 NAP1L1 YEATS2 CDK11A CYREN DNAH5 CAMK2B BCL11B TPT1 ALDOC GRM4 FBXO42 AKIRIN1 PLS1 ENOSF1 AFF4 ELOVL5 CFAP74 USP34 DNPH1 EVI5 TMEM247 UPB1 LMBR1 MMP7 NXF1 CCDC40 GGA1 BLTP2 CRTC1 PID1 SPRY1 RABGEF1 NRP2 GNG12 MAPK11 FBXO9 FNDC3A SCAND1 XBP1 YY1 PHKG2 SYT2 MFN1 TMEM35B LRRC8C ITCH PRAME ST7L PRNP TSKU TBC1D10A TMEM204 PICALM DYNLT2B ZNF648 POFUT4 CCM2 OAZ1 RAI14 LRRC41 GPR39 PRKRA SOCS2 PRDX1 CALML6 NAGLU SLC2A1 SLC8A3 TRAP1 DENND6B IER3 DGKH PCGF1 ZNF470 WDR47 SETBP1 AGO4 P3H1 PPCDC PRDX6 ZNF891 SMO ACADM NFIA SCGB1D2 TANC1 NFATC4 BSDC1 PGAM1 KIFC1 MYT1L MXD1 ADAP1 CCDC124 DVL3 VILL SHLD2 CCDC50 PSMD14 PANX1 CARHSP1 SLC19A2 CFAP276 PUM1 FRY TMEM250 TIGAR PREX1 FAM149B1 SELENON DUSP22 ALOX5AP RGS10 HEYL UGT2B4 RPS8 EYA1 PRSS16 TENT5B PRKACA RAB11FIP3 DLEC1 SERPINB9 ARL6IP4 ODF2L CDC25B SGSM1 VEGFB KIF23 ACP6 PPDPF TBC1D12 LUC7L3 IRF4 NPTN ARHGAP29 ITPRIPL2 NOL4L PCF11 ZBTB24 RRBP1 GRB7 TM9SF1 FAHD2A AK3 UBN1 USP42 FKBP9 NANP TOM1 KLHL31 LRIG2 TM2D3 HAO2 KRABD3 PLOD2 LARP1B GNA12 TTLL7 CC2D1B TENT5A THUMPD1 PPP1R2 LYRM9 PDE3A CFAP144 ZNF316 HAAO TIMM44 ZNF184 ANKRD54 SLC28A3 SGTB GINM1 ANKRD10 IL27RA YY1AP1 SLC1A1 UNC80 SCAPER DLG2 CRKL MITF GIPC1 KDM4C RNF7 PLEKHA1 TNFRSF19 NUDT15 HMCES NUP153 EFCAB6 BRPF3 FOSL2 SYF2 CHD1L SOS1 TCFL5 VPS51 AKAP13 EGFLAM NPEPL1 NXPH2 FEM1C SPR MCFD2 AHR CITED4 TMEM248 BTAF1 TRNP1 TARS3 RPL10A CLPP DUSP3 LRRC58 RPN1 CCDC127 XRN2 SLC35E1 BIRC7 TIPARP SLC8A2 RAB8A TNFRSF14 LRCH4 SEMA7A WDFY1 JAK3 HP1BP3 RAD9A ABCB6 PGRMC2 PPP2R5A WTAP METTL26 PGK1 SHMT2 FYTTD1 VAMP3 ABCF1 TPI1 AK7 NDUFAB1 B9D1 KDM6B TMEM222 KIF22 PYGO2 AHCYL2 ZP3 L3HYPDH ZFP36L2 TRIM26 MIF SLC16A1 SMIM12 DNAJC16 AP2S1 SLC50A1 CYB561 LRRC27 SMAP2 NT5DC1 PPP3R1 TNS3 GTF2B AGGF1 ADGRL2 RALB GOLGA7B ASF1B RORA UGDH MGAT4A FBXL14 MCHR1 GOLPH3 HNRNPUL2 USP48 DDX17 EML3 PGM1 SOX4 E2F2 PRKD3 PAIP2B EFEMP2 GPR157 DPYSL4 DENND3 GNAI3 LRRC63 DIPK1A AHSG YPEL1 SLC44A1 DRC4 REX1BD PMM1 CDK5RAP1 MRNIP CDC7 KTI12 SMIM29 UBA5 MUC2 ZNF692 NUP62 PTGES3 IDI1 MCF2L2 ZDHHC4 DHX35 ADCY2 ZC3H7A ELL ZNF280B TTC23L KCNA3 EED SRRM1 CACHD1 CNOT7 SRPK1 EPB41 STK38 ST6GAL1 LZTS2 PES1 ATP6V0A1 KDM2B BTF3L4 C4orf46 PHPT1 RC3H1 CUL9 ANO5 ABHD12 AAAS MPC2 PROCA1 PRR14 FNTB CTTNBP2NL UAP1 MIEF1 ZBTB40 SUPT20H ARHGEF16 CCDC47 LETM1 LYPD3 BRPF1 KANSL1L AHCYL1 OLFML2B EOLA1 SNX27 MIMS1 OMA1 PHF3 SLAMF7 PTGFRN RUSF1 FOCAD IFT25 TP53RK FOXP4 TSPAN14 VSTM2L TLE3 PLET1 CLSTN2 IGFBP3 MRTO4 MSL1 BPHL TEX44 RICTOR VAPA TRIM31 SNX14 CABCOCO1 TRIP13 LYRM1 TUT4 INPP5F CCDC137 RHOB PAGR1 APC2 ESYT2 ZC3H4 PRMT2IP CLCC1 TAF13 SLC25A16 RFK NIPAL3 HECTD1 FNDC3B HNRNPR SAFB2 ZNF623 FGFR1 C1D HELZ PCOLCE2 SPTBN1 SLC2A3 PPM1D PYGL TRDMT1 EGLN1 IER5 CFAP126 ATOX1 TUBGCP2 THEM4 TRPT1 RAB23 CASC3 USP32 WRNIP1 FBXW9 ADGRD1 GNG8 NHEJ1 ADD3 TPPP PPP4R3A MAGI3 EPS15L1 EGR1 SLC66A2 CORO7 PNPLA3 DCLK1 ARF4 GCNT1 RNASEH2C PPP4R3B GTF3C2 CYP2D6 MRPL14 BTRC ZNF518B OSGIN2 CHRD PHACTR4 XPNPEP1 SERHL2 USP31 PRMT3 CCT8L2 RIMOC1 MTMR12 TTC31 LRRC37A3 GPR88 ZNF362 FCRLB RPL22 NEK7 HERC1 DHRS13 SRD5A1 PLXNA1 TRAPPC14 ZNF584 ANKRD46 ME1 STAG1 FOXJ3 ZFAND2A CTDP1 SSR3 TEX26 RSBN1 VPS26C CCDC88A ASL NFE2L1 TMEM39B RPF1 SSU72 FAAP20 PTPRD SRCAP GLUL KCNG1 NDUFA7 EIF2B4 NPPC DPF1 NPAS2 TEKTL1 NAT16 STX6 HCN1 LIG1 PLA2G6 GGNBP2 TBC1D16 MAP1LC3B IRX1 GADD45A SACM1L TFR2 NOC4L VAT1 FOXD2 NBPF1 C6orf136 CNN3 EIF2AK3 HNRNPF NDUFS7 TMEM223 GALK1 TRIM44 TNFSF9 LMNA CCSAP NCKIPSD APRT LARGE1 SRRT ATG16L2 HPS6 ACTL6A IL40 ZBTB37 SLC17A7 RNF223 DST DLL3 SUN1 TMEM50A ISCA1 IREB2 NR4A1 REEP5 KCNAB2 PPP6R1 HPS3 LPCAT1 NRDC P3H4 MTAP KCNK5 TRIM33 NEIL2 CDC14A ITFG2 DCAF17 ARLN PROC NME6 CAMSAP2 ZNF398 ZNF76 MYO10 SSR1 CLPSL1 CELSR3 JOSD1 CDCA7L ZNF497 MTRR TTC16 DSTYK NCOA2 NAB2 SCMH1 TMEM41A CBX4 NAA20 TRIM62 NIT1 PIKFYVE ALDH18A1 PSMF1 CNNM2 NDC1 GPSM3 CACNA1C SQLE SAMD1 KAT6B MAGEF1 KPNA3 SMYD3 LPIN1 FOSB ZFP62 ATAD3B SOCS1 STRIP1 MAN2C1 DRICH1 HCN3 WDTC1 PEX3 PNRC1 LRRC8D ACADL SCAF11 EZH2 ORC4 FBXO15 ZZZ3 FBXO31 FOXC1 LRRC1 SLC25A24 DLGAP3 NF2 RNF19A DAG1 SPOPL MEF2D GATC COL11A1 MRTFA ZNF593 ZNF785 RO60 GDE1 NRF1 LOC728743 BCAR3 ADGRA1 MIIP GRK3 CHSY1 PM20D2 TMEM106B PRKACB PPL RERE SH2D4A MINDY2 ERLIN2 PDK1 PRCD SCNN1D GPAM SOX12 CDR2L EEF2K TTF2 MOAP1 PDE10A PPP1R11 CGNL1 SUGT1 TENT4A STK35 PYURF ZNRF3 KCNN3 NFS1 VWA8 CD320 CASP9 YBX1 INCENP PPP1CC SERTAD1 UBR4 ALG6 RNF24 HCFC2 GALNS PRXL2A FGFBP3 HMGCS1 SLC30A5 OTULINL KDM3A ANKDD1A SCYL1 HK1 ZNF574 PLTP HS3ST2 GPBP1 ADAR PHGDH BCL10 ASH1L KLF10 HMOX1 GBE1 SMDT1 MTX1 ERC1 MTFP1 ATPAF1 ZZEF1 FADS1 CDK13 ALDOA NID1 HFM1 NUMBL WDR45B GMPR THOC6 BZW1 FADS2 ABCA5 BAG6 CORO1C U2AF1 GAMT SH3GLB1 CNNM3 TMEM175 PROM1 QTGAL LEPROT STXBP1 MAF RGS14 PRKCI LRP8 KCTD5 EPB41L5 QTMAN CUL5 SF3A1 TYSND1 ADGRG1 RAVER2 SNX6 UBL4B CRACDL PRPSAP1 FGGY MAFF TNXB TM2D1 FAM53B ANKS1B MTUS1 PHF13 CADM1 TARS1 CALM2 SLC7A5 TOP3B KIF19 KIF2C JMJD6 MRPL39 ID2 CTBS EEPD1 RAD23A STK25 SSX2IP HMGN2 LRRC47 AGPAT1 SLC35D1 MALT1 TUBB4A NABP1 COA7 MPHOSPH9 EIF2AK1 DUS1L RLF C1GALT1 MCCC1 BMS1 TTC38 TNN INPP5B PCSK9 SMIM14 PEX26 LCMT1 GPN3 NEU3 SLC35E3 NOS1 GNB1L C1orf53 BCAR1 PSRC1 SERGEF DEXI WDR53 RWDD3 SLC9A1 GCFC2 FOXD1 LINGO1 OLFM3 NOTCH2 ANKK1 KIAA0930 OTUD3 RUFY3 NR6A1 PRKAA1 ABCA1 KDM1A PTPRA ZNHIT1 DSTN TMEM186 PRR29 FLOT1 HMG20B YRDC GIGYF2 HOMEZ IMMT KAT8 ZNF644 DUSP1 PLAAT1 SEMA4A ROCK1 AURKAIP1 NIPA2 AKAP11 ZEB2 SLC1A4 ARPC5 RPL36 FYN CCNP MTMR2 POLR3D UACA RGS20 MAB21L3 RNPEP MED13L EYA3 IPO13 SRSF6 ITGAM CZIB RAB1A UBAP2 SHH POM121L12 ZNRF2 GEMIN8 DGKG SYCE2 NBL1 TAB1 SLC15A4 ADRA2A CTNNBIP1 TIAL1 FAM184A A4GALT RNF216 FLOT2 GCAT KDF1 ADRA1D MAZ OTULIN OTUD7B HES1 HMGCL ZCCHC2 TOMM20 SRSF7 RBFA RIPK1 FAM229A ARHGEF18 ACAP2 DUS4L PICK1 PHLDA1 U2SURP OGDH MSH6 IL17RA CIB1 PRKAB2 CD63 SYNGR1 ETFA DNMT1 TMEM37 AP1M1 SNX3 BAIAP3 TBC1D13 OSER1 HAPSTR1 PNPLA2 GLIS2 ADIPOQ MAN1A2 OCA2 CAP1 BARHL2 RAB5IF PFKL DPY19L4 TNRC6C PINX1 F7 HGFAC PARVB TXNDC5 BIRC6 MACF1 EFTUD2 CLUH RSL1D1 KLF5 TFAP4 GAPDH PDCD7 BAG2 ARHGAP21 TSPO OR4D9 DEFB115 GPR146 ODAD1 ZBTB35 SREBF2 TOB1 CLPTM1L YWHAH AMACR TLE6 TBL1XR1 HNRNPD RABGAP1L SAMHD1 STX4 C19orf73 SLC30A7 MID1IP1 KIZ PRR5 CIPC SPSB1 LITAF SPRED1 IRF2BP2 TMSB10 RASAL3 AGL SYNRG D2HGDH DHDDS VARS1 DCAF11 RPS27L WASL SORT1 SORBS1 SPECC1L POGK MRM2 ETNK1 AHRR CYTH2 PRELID2 ALG3 EIF3D ZNF395 SERTAD2 DMXL2 MRPS5 MBLAC2 TF SLC5A9 C2orf42 ATP9B SLC27A1 SYT6 SLC2A5 IGSF21 PHLPP1 FSCN1 BNIP3L ANKRD23 OSBPL8 MMS19 SPAG17 LANCL2 VCL PHYKPL AP5Z1 IL1RAP SHKBP1 SEZ6L CRB2 CALM1 CCDC6 ZNF250 GORASP2 SMYD2 OCEL1 PRKCB FASTKD5 TMEM170B DUSP23 LEMD2 UBE2V2 ILK AKT2 CAMTA1 PALB2 PISD NMNAT1 MOV10 COL15A1 GUCY2D NT5C TEAD1 SSH1 EPS15 SEC14L2 UBE2U ST3GAL3 CEP19 BHLHE41 PACSIN2 SSRP1 CAPG PEPD TRPC4AP IMMP2L MFSD11 RRAGC FNIP1 C16orf96 PAPPA2 DPP9 METTL13 INSIG2 QPCT C3orf80 FGFRL1 POLD2 PAM16 FOXRED2 OR4C46 OXSM STAMBPL1 DVL2 PITHD1 GPR143 LRRC30 PPIH TTLL1 RAB28 CLN6 ACACA ZBTB17 MMP23B SLC35G1 C10orf95 TYW5 SRSF10 DDI2 TXNDC11 RUBCNL ANO8 POLR3E SPATA6 HLCS CTNNB1 LRRC4B KMT2A CIAO3 GATAD2B SYT17 P2RY1 NPPB SNX5 RUFY2 SASS6 EBLN2 DAZAP1 SPRYD7 APOLD1 ZIC3 GPT2 CEP350 TRIB3 LHFPL6 LIPT1 MOGAT1 F2RL3 CHCHD10 ARHGAP17 BSG ITM2B KAT5 SEMA5A EMB BCAP29 REV1 SETD1A HPS4 MCOLN2 SLC35A3 PGD EEFSEC HDGF ELOA BASP1 RMDN2 PPIL2 ESCO1 MACROD2 ZFP69B CPLANE1 PHF20 TRIB2 NCOA5 RRAGD LSM10 ARL6IP1 SLC33A1 ABRACL HERC4 PKM BCL2L10 SECISBP2L ATRN ACSM6 SERINC2 TM4SF19 CNOT8 EFR3A ICE1 MLST8 ZNHIT6 ATAD3A TOE1 EZH1 RTN4 CDC73 TCF25 PARN CDK4 BFAR PFKFB3 MYO7A RNASEH2B PFKFB4 DEDD OSBPL1A GSE1 JUND SPATA2 CCDC106 OTX1 HDAC3 MLX RTCA STEAP3 FLRT1 RAB5B PPP1R8 CCDC126 UNC50 CLIC4 CAPN1 NEURL3 PXT1 POTEA BEST4 ACOT7 TEAD4 PPP1CB IFT88 DDX54 SYCP1 C1orf216 STXBP3 PPM1H NR1D1 ROR1 USPL1 GADD45GIP1 RABIF ZNF48 PPTC7 BCKDK NIPBL SENP2 VLDLR C12orf57 MAPKAPK5 YIF1B CA8 MTHFS KAT6A NAALADL2 EXTL1 SPINDOC VKORC1 FAM13B TMPRSS5 SYNCRIP TFAP2A GSTZ1 TTLL12 MFN2 HGH1 DENND6A SGMS1 SNX11 TPD52 HADHB CCNA1 HYCC1 HDHD5 BHLHE40 NMD3 P3H2 MISO1 LIF PSMD9 ECE1 CCND3 NOL3 TMEM14B TAF12 VAPB FZD5 SERPINI1 TOMM6 ARHGEF7 TPM1 CTH KDM4B ETV2 ZNF292 SLC25A11 NOTUM TVP23A CYCS HOMER1 ARMC8 KIAA1671 LBR ARRDC2 TSN KANSL3 QPCTL USP37 VAMP4 BNC2 MCOLN1 TMEM87B CYB561D1 MPI RMP64 UNC45B COX5A GNG5 FBXL18 UCK2 SH3BP4 XPO5 ERN1 C2orf69 MKLN1 CARMIL3 KHDRBS1 ELAVL3 PERM1 SEC14L4 SPNS1 MTCH1 MTURN DHCR24 ELFN1 SPRED2 NAA40 TMX4 SMAP1 GOLIM4 PPP3CC NIFK S100PBP PRKAG2 CRPPA SLCO4A1 ULK3 KLHL27 TMEM134 MFSD12 E2F3 ASPSCR1 CAMKK1 PRRC2B PRPF38B ALG14 ADPRS AMIGO1 ETV3 SLC16A4 EEF1A1 PKMYT1 NCOA3 NAA60 NUP160 EIF4ENIF1 NUDT18 PC RNF38 MTG1 MS4A15 ATF3 TK2 XYLT1 C7orf33 SRF TBCD MTR GTF2H1 UIMC1 ABHD17A RSRP1 HSP90AB1 OPA1 FLNB CBX8 PSMG1 VDAC1 DCLRE1B DNAJC21 MAD2L2 PRICKLE3 TMEM44 NEURL2 GDF9 ARIH1 SLC25A32 KCNIP3 SAYSD1 ZNF92 PHF1 TMEM131 RPL3 ZNF653 COMTD1 DENND4B PUS7 GNB1 LIPT2 TRPM1 SH2D6 FGD4 DUSP12 ETV5 ANKRD36 SPPL3 SIAH1 CHMP6 IDH3B UROC1 CROCC SPPL2A ZFAND5 RBP7 VPS8 PCIF1 AKTIP MUC5B ZNF473 FAHD1 KLHL24 SCART1 COX19 JADE2 PCMTD2 ATR BCL9 PMF1-BGLAP RNF220 GLRX2 TMEM18 TTYH3 ADTRP CDC20 RBBP6 RANBP2 UBC DGCR6 HDAC1 ERP29 LRPPRC ARHGAP22 SCARB2 VTCN1 H4C13 ZC3H12C NMI ZMPSTE24 RPP25 CACYBP PGAP2 SNX29 RALGAPA2 CIMAP3 SOAT1 GP9 GSTM5 CARD14 A1BG MGAT5B MCOLN3 CCDC57 PDE4B LRCH3 MRPS24 KPNA2 LRRC7 NUP58 NXNL1 RAP2B PLXDC1 BMP6 TMEM178B CLTCL1 ID3 PPP1R3E CARM1 ZHX3 MYLIP NCK1 CYGB CEP250 ABCD3 TLCD3A LTO1 DDX5 TAPBP HIBADH KCTD11 ANO1 MBP SPIN4 PSMG4 SLC6A15 BNIP3 GBA1 TRPC1 CYC1 PPM1G NT5C3A DGCR6L HS2ST1 PITPNC1 SLC25A4 NOL12 EFR3B HOOK2 TRIM9 CYP2R1 HNRNPL ATP4A RCBTB2 ERRFI1 PLEKHG3 MDGA2 COL23A1 AZIN1 HILPDA VANGL1 SLC71A1 GK5 TUBB2A RNF168 RGS2 SLC6A8
